Paper: PMC12780141
Source: Rummagene, which extracts columns of genes from supplementary tables. Genes are given as human symbols even where the study used another organism, and not in the table's order.

Column: 41467_2025_66886_MOESM4_ESM.xlsx-fig_4-Unnamed_35
Genes (32): CTDP1 CTDSPL2 ILKAP PDP1 PDP2 PHLPP1 PPA1 PPA2 PPEF1 PPM1A PPM1B PPM1D PPM1E PPM1F PPM1G PPM1H PPM1K PPM1L PPM1M PPP1CA PPP1CB PPP1CC PPP2CA PPP2CB PPP3CA PPP3CB PPP3CC PPP4C PPP5C PPP6C PSPH SCP2
